Gene lists read by software from the paper's tables and supplementary files (Rummagene). Names were converted to human gene symbols, whatever the organism studied; row order is not kept.

Genes (10): ATP5PF F10 F11 F12 F2 F3 F5 F7 F8 F9
Column: molecules-27-04470.nxml--Formulation
Caption: method with slight modification [16]. The composition of the prepared formulations is shown in **Table 2**  Formulation composition of ALG-NPs and their hydrodynamic diameter and entrapment efficiencyF1F2F3F4F5F6F7F8F9F10F11F12F13F14F15F16F17

Paper: PMC9318982
